Paper: PMC10734535
Gene lists read by software from the paper's tables and supplementary files (Rummagene). Names were converted to human gene symbols, whatever the organism studied; row order is not kept.

Column: msystems.00510-23-s0008.xlsx-Table_S2A-Unnamed_2
Caption: msystems.00510-23-s0008.xlsxAcetylated peptides and proteins detected in our acetylome and whole-cell proteome analysis  Click here for additional data file
Genes (1993): A2M AAAS AARS1 AARS2 AASDHPPT AASS AATF ABCC12 ABCD3 ABCE1 ABCF1 ABCF2 ABHD10 ACAA1 ACAA2 ACACA ACAD10 ACAD11 ACAD9 ACADM ACADSB ACADVL ACAP2 ACAT1 ACAT2 ACBD3 ACIN1 ACLY ACO2 ACOT1 ACOT11 ACOT13 ACOT7 ACOT8 ACOT9 ACOX1 ACOX3 ACSF2 ACSL3 ACSL4 ACSS2 ACTB ACTC1 ACTG1 ACTL6A ACTN1 ACTN4 ACTR2 ACTR3 ACTR6 ADAR ADD1 ADH5 ADI1 ADIRF ADK ADNP ADRM1 AFDN AFF1 AFF3 AFF4 AFG3L2 AGFG1 AGFG2 AGPS AHCY AHNAK AHRR AHSA1 AIFM1 AIMP1 AIMP2 AK2 AK3 AKAP11 AKAP8L AKR1B1 AKR1C1 ALCAM ALDH18A1 ALDH1B1 ALDH1L2 ALDH2 ALDH4A1 ALDH6A1 ALDH7A1 ALDH9A1 ALDOA ALDOC ALG10 ALMS1 ALS2 ALYREF AMZ2 ANAPC10 ANAPC7 ANKFY1 ANKRD13A ANO10 ANP32A ANP32B ANXA1 ANXA11 ANXA2 ANXA4 ANXA5 ANXA6 ANXA7 AP1G1 AP1M1 AP2A1 AP2B1 AP2M1 AP2S1 AP3B1 AP3D1 AP3S1 APEX1 API5 APIP APMAP APOB APPL1 ARCN1 ARF1 ARF4 ARFGAP1 ARGLU1 ARHGAP1 ARHGAP18 ARHGDIA ARID1A ARID1B ARID2 ARID4B ARIH1 ARL6IP5 ARL8B ARMCX1 ARPC1A ARPC1B ARPC2 ARPC3 ARPP19 ASAP2 ASCC3 ASH2L ASL ASNS ASPH ASXL2 ATAD3A ATAD3B ATF6 ATIC ATL3 ATM ATN1 ATOX1 ATP1A1 ATP2A2 ATP2B4 ATP2C1 ATP5F1A ATP5F1B ATP5F1C ATP5F1D ATP5F1E ATP5IF1 ATP5MG ATP5MJ ATP5PB ATP5PD ATP5PF ATP5PO ATP6V0A2 ATP6V1A ATP6V1B2 ATP6V1E1 ATP6V1F ATP6V1G1 ATRX ATXN1L ATXN7 ATXN7L1 AUH BACC1 BAG2 BAG3 BANF1 BASP1 BAZ1A BAZ1B BAZ2A BAZ2B BBS4 BCAP31 BCAT2 BCKDK BCL2L13 BCL7A BCL7B BCL7C BCL9 BCL9L BCLAF1 BLVRA BMAL1 BOD1L1 BPHL BRD1 BRD2 BRD3 BRD4 BRD7 BRD8 BRD9 BRF1 BRIX1 BRK1 BRPF1 BRPF3 BTF3 BUB3 BUD23 BUD31 BZW1 C11orf98 C12orf57 C19orf53 C1QBP CAB39 CABIN1 CACYBP CAD CALD1 CALM3 CALR CALU CAMK2D CANX CAP1 CAPG CAPN1 CAPN2 CAPNS1 CAPRIN1 CAPZA1 CAPZA2 CAPZB CARHSP1 CARS1 CARS2 CASKIN2 CASP3 CASP8AP2 CAT CAV1 CAVIN1 CAVIN2 CAVIN3 CBLL1 CBR1 CBX1 CBX3 CCAR1 CCAR2 CCDC25 CCDC59 CCDC6 CCDC82 CCDC86 CCDC9B CCNH CCNT1 CCT2 CCT3 CCT4 CCT5 CCT6A CCT7 CCT8 CD44 CD63 CD9 CDC23 CDC37 CDK1 CDK11A CDK12 CDK13 CDK2 CDK4 CDK5 CDK7 CDKN2AIP CDS2 CEBPZ CENPF CEP350 CFL1 CHAMP1 CHCHD3 CHCHD6 CHD4 CHD9 CHLSN CHMP1A CHMP1B CHMP2B CHRAC1 CHTOP CIP2A CIZ1 CKAP4 CKAP5 CKB CLIC1 CLIC4 CLINT1 CLIP1 CLIP2 CLPB CLPX CLSPN CLTA CLTC CMBL CMTR1 CNN2 CNN3 CNRIP1 COG4 COIL COL1A1 COL3A1 COL6A1 COL6A2 COL6A3 COMMD4 COPA COPB1 COPB2 COPE COPG1 COPS2 COPS5 COPZ1 CORO1C COTL1 COX4I1 COX5B COX7A2 COX7C CPNE1 CPNE3 CPOX CPSF6 CRAT CREBBP CREBRF CRELD2 CRIP2 CRK CRKL CRNKL1 CROCC CROT CRTC2 CRTC3 CRYZ CS CSDE1 CSE1L CSNK2A1 CSNK2A2 CSRP1 CSRP2 CSTF2 CSTF3 CTDP1 CTDSPL2 CTNNA1 CTNNB1 CTNND1 CTSB CTSD CTTN CUL1 CUL3 CUL4B CWC22 CWC27 CYB5A CYB5R1 CYB5R3 CYCS CYFIP1 CYP51A1 DAB2 DAP DAP3 DARS1 DAXX DAZAP1 DBI DBN1 DBNL DBT DCPS DCTD DCTN1 DCTN2 DDA1 DDB1 DDT DDX1 DDX17 DDX18 DDX19A DDX21 DDX24 DDX31 DDX39B DDX3X DDX46 DDX5 DDX60 DECR1 DECR2 DEK DHRS7 DHX15 DHX16 DHX29 DHX36 DHX38 DHX9 DIABLO DICER1 DIDO1 DIS3 DKC1 DLAT DLD DLST DMAP1 DNAJA1 DNAJA2 DNAJA3 DNAJC13 DNAJC7 DNM2 DNMT1 DOCK1 DOCK6 DOCK7 DPY30 DPYD DRAP1 DSC2 DST DSTN DTX3L DTYMK DUS3L DUSP3 DUT DYNC1H1 DYNC1I2 DYNC1LI2 DYNLL1 DYNLL2 EAF1 EBNA1BP2 ECHDC1 ECHS1 ECI1 ECI2 ECPAS EDC4 EEA1 EED EEF1A1 EEF1B2 EEF1D EEF1E1 EEF1G EEF2 EFHD2 EGLN1 EHD1 EHD2 EHHADH EIF2A EIF2AK2 EIF2AK4 EIF2D EIF2S1 EIF2S2 EIF2S3 EIF3A EIF3B EIF3CL EIF3D EIF3E EIF3F EIF3H EIF3I EIF3J EIF3K EIF3L EIF4A1 EIF4A3 EIF4G1 EIF4G2 EIF4G3 EIF5 EIF5A EIF5B ELAVL1 ELF2 ELL2 ELOA ELOB EMC2 EMG1 EMILIN1 EML4 ENAH ENO1 ENY2 EP300 EP400 EPB41L2 EPB41L3 EPG5 EPRS1 ERC1 ERCC4 ERCC8 ERF ERGIC1 ERGIC3 ERH ERLIN1 ERLIN2 ERP29 ESD ESF1 ESYT1 ETF1 ETFA ETFB ETHE1 ETS1 ETV3 ETV6 EWSR1 EXOC4 EXOG EXOSC3 EXOSC5 EXOSC8 EXOSC9 EZR FABP3 FAF2 FAH FAHD1 FAM114A1 FAM3A FANCI FARSB FASN FASTKD4 FAU FBL FBXO22 FBXO38 FBXO7 FBXW2 FDPS FDXR FEN1 FERMT2 FGF2 FH FHL1 FIGN FIS1 FKBP1A FKBP3 FKBP4 FKBP8 FLII FLNA FLNB FLNC FLOT2 FMNL2 FMNL3 FN1 FNBP1 FNBP4 FNDC3A FNDC3B FOSL2 FOXF1 FRA10AC1 FSCN1 FSIP2 FTSJ3 FUBP1 FUBP3 FUS FXN FXR1 G3BP1 G6PD GABPB2 GAPDH GAR1 GARS1 GART GATAD1 GBE1 GBP2 GCLM GCN1 GDI1 GDI2 GET3 GFM1 GFM2 GFPT1 GLRX GLRX3 GLS GLUD1 GLYR1 GMPPB GNG12 GNG5 GNL3L GNPAT GNPNAT1 GOLGA3 GOLGB1 GOLIM4 GOPC GOT2 GPALPP1 GPATCH11 GPATCH8 GPD1L GPD2 GPI GPS1 GRB2 GRIA3 GRPEL1 GSK3A GSN GSPT1 GSR GSTK1 GSTO1 GTF2E1 GTF2E2 GTF2F1 GTF2F2 GTF2H1 GTF2I GTPBP4 H1-0 H1-1 H1-10 H1-2 H1-3 H1-4 H1-5 H2AC25 H2AJ H2AX H2AZ1 H2BC14 H2BC18 H2BC21 H2BC26 H2BC3 H2BC5 H4C1 H4C7 HACD3 HACL1 HADH HADHA HADHB HARS1 HARS2 HAT1 HBA1 HCFC1 HDAC1 HDAC2 HDAC7 HDDC3 HDGF HDGFL2 HDHD2 HDHD3 HDLBP HEATR1 HEBP1 HGS HIBCH HIRA HIVEP1 HK1 HM13 HMBS HMGA1 HMGA2 HMGB3 HMGCL HMGN1 HMGN2 HMGN3 HMGN4 HMOX1 HMOX2 HNRNPA0 HNRNPA1 HNRNPA2B1 HNRNPA3 HNRNPAB HNRNPC HNRNPD HNRNPDL HNRNPF HNRNPH1 HNRNPH3 HNRNPK HNRNPL HNRNPM HNRNPR HNRNPU HNRNPUL1 HNRNPUL2 HOOK3 HP1BP3 HSD17B10 HSD17B11 HSD17B12 HSD17B4 HSDL2 HSP90AA1 HSP90AB1 HSP90B1 HSPA1B HSPA4 HSPA5 HSPA6 HSPA8 HSPA9 HSPB1 HSPD1 HSPE1 HUWE1 HYOU1 IARS1 IARS2 ICE1 IDE IDH1 IDH2 IDH3A IDH3B IFI16 IFIT1 IFIT2 IFIT3 IFIT5 IFT20 IGF2BP1 IGF2BP2 IGF2BP3 IGF2R IK IKBIP ILF2 ILF3 ILK IMMT IMP3 IMPDH2 INF2 ING3 ING4 ING5 INIP INPPL1 INTS1 INTS12 INTS4 IPO11 IPO5 IPO9 IQGAP1 ISOC1 ISOC2 ISY1 ITGB1 ITM2C IVD JADE2 JADE3 JPH2 JPT1 JPT2 JUN JUNB JUND KARS1 KAT2B KAT5 KAT6A KAT6B KAT7 KAT8 KDM2A KDM3B KDM6A KHDC4 KHDRBS1 KHDRBS3 KHSRP KIAA0232 KIF15 KLF6 KMT2A KMT2B KMT2C KMT2D KMT5B KNL1 KNTC1 KPNA6 KPNB1 KRR1 KRT1 KTN1 L2HGDH LACTB LAP3 LARP1 LARP7 LARS1 LASP1 LCLAT1 LCMT2 LDHA LDHB LGALS1 LGALS3 LIG3 LIMA1 LIN54 LLGL1 LLPH LMNA LMNB1 LMNB2 LMO7 LOC102724023 LPCAT3 LPGAT1 LRPAP1 LRPPRC LRRC59 LRRC8A LRRC8C LRRFIP1 LRRFIP2 LSM12 LSM5 LYAR LZTS2 MACF1 MACROD1 MACROH2A1 MACROH2A2 MAFF MAGED1 MAGED2 MAK16 MAML1 MAML3 MANF MAP1A MAP1B MAP2K3 MAP2K4 MAP4 MAP7D3 MAPK7 MAPRE1 MARCKS MASTL MAT2A MATR3 MBD3 MBIP MBTD1 MCAT MCM3 MCM4 MCM5 MCM7 MCMBP MCRS1 MCU MDC1 MDH1 MDH2 ME2 MEAF6 MECP2 MECR MED1 MED12 MED13 MED13L MED14 MED16 MED17 MED28 MED4 MED6 MEF2A METAP2 MFAP1 MFGE8 MGA MGST3 MICAL2 MIPEP MIX23 MKI67 MLLT1 MLLT3 MMAB MMADHC MMGT1 MMUT MOCS2 MON2 MORC3 MOSPD2 MOV10 MPHOSPH10 MPHOSPH6 MPRIP MRGBP MRPL1 MRPL16 MRPL19 MRPL30 MRPL33 MRPL37 MRPL39 MRPL42 MRPL43 MRPL44 MRPL47 MRPL49 MRPS22 MRPS23 MRPS27 MRPS7 MRPS9 MRS2 MRTFA MSH2 MSL1 MSL2 MSL3 MSN MSRA MT3 MTA2 MTCH2 MTDH MTHFD1 MTHFD1L MTMR14 MTPAP MTREX MVD MVP MX1 MYBBP1A MYBL1 MYC MYCBP MYDGF MYG1 MYH10 MYH9 MYL6 MYLK MYO1C MYO6 MYOF NAA10 NAA15 NAA30 NAA35 NAA50 NAB2 NACA NADK2 NAE1 NANS NAP1L1 NAPG NARS1 NARS2 NASP NAT10 NAXD NBAS NBN NCAPD3 NCBP1 NCOA2 NCOA3 NCOA6 NCOA7 NCOR2 NDUFA10 NDUFA12 NDUFA5 NDUFA9 NDUFB3 NDUFC2 NDUFS1 NDUFS3 NDUFV1 NDUFV2 NEDD4 NEDD8 NEK9 NELFB NELFE NES NEXN NFAT5 NFRKB NFS1 NIBAN1 NIBAN2 NIP7 NIPBL NIPSNAP1 NIPSNAP2 NIT2 NKTR NLE1 NLN NME1 NME2 NNMT NNT NOC3L NOC4L NOCT NOL9 NOLC1 NONO NOP14 NOP2 NOP56 NOP58 NPAT NPEPPS NPLOC4 NPM1 NQO1 NR2C2 NR3C1 NRBP1 NRDC NSD1 NSD2 NSD3 NSDHL NSF NSFL1C NSMCE2 NT5C NT5DC1 NT5DC3 NT5E NUB1 NUCB1 NUCB2 NUCKS1 NUCLEOLIN NUDC NUDT21 NUDT5 NUDT9 NUMA1 NUP153 NUP188 NUP205 NUP214 NUP50 NUP85 NUP88 NUP93 NUTF2 OAT OCIAD2 OGDH OGT OLA1 OPA1 OTUD4 OTUD7B OXCT1 P3H1 P4HA1 P4HB PA2G4 PABPC3 PACSIN2 PAF1 PAFAH1B1 PAFAH2 PAICS PAIP2 PAK2 PANK4 PANX1 PAPSS1 PAPSS2 PARD3B PARK7 PARN PARP1 PARP14 PARP4 PARVA PAXBP1 PAXIP1 PBK PBRM1 PCDHGC3 PCF11 PCID2 PCK2 PCLAF PCNA PCNP PCYOX1 PCYT1A PDAP1 PDCD11 PDCD6IP PDE12 PDHA1 PDHB PDHX PDIA3 PDIA4 PDIA6 PDLIM1 PDLIM2 PDLIM5 PDLIM7 PDPK1 PDS5A PDS5B PEX11B PEX2 PEX3 PFDN1 PFDN4 PFDN5 PFDN6 PFKM PFKP PFN1 PGAM1 PGAM5 PGD PGK1 PGLS PGM3 PGRMC1 PGRMC2 PHB1 PHB2 PHF2 PHF20 PHF3 PHF5A PHF8 PHGDH PHIP PHKB PHLDB1 PI4KA PICALM PIP4K2A PIP4K2B PITHD1 PITPNA PITRM1 PKM PLA2G6 PLAA PLD3 PLEC PLEKHO2 PLIN3 PLK1 PLPBP PLRG1 PLS3 PML PMPCB PNLIP PNN PNP PNPT1 POLB POLG2 POLR1G POP1 POTEI PPA1 PPA2 PPAT PPCS PPHLN1 PPIA PPIB PPIF PPIG PPIL2 PPIL4 PPM1G PPP1CA PPP1CB PPP1CC PPP1R10 PPP1R14B PPP1R7 PPP2R1A PPP4C PPP4R3A PPP5C PPP6R2 PPRC1 PRDX1 PRDX2 PRDX3 PRDX4 PRDX5 PRDX6 PRKAA1 PRKACA PRKAR1A PRKCA PRKCSH PRKDC PRKG2 PRMT1 PRP4K PRPF19 PRPF3 PRPF31 PRPF40A PRPF6 PRPF8 PRPS1 PRR12 PRR14L PRRC2A PRRC2C PSAT1 PSIP1 PSMA2 PSMA3 PSMA4 PSMA5 PSMA6 PSMA7 PSMB3 PSMB5 PSMB7 PSMC1 PSMC2 PSMC3 PSMC4 PSMC5 PSMC6 PSMD1 PSMD11 PSMD12 PSMD13 PSMD2 PSMD3 PSMD4 PSMD6 PSMD7 PSMD8 PSME1 PSME3 PSME3IP1 PSPC1 PTBP1 PTGES3 PTGR1 PTGS1 PTK7 PTMA PTMS PTPA PTPN1 PTPN11 PTRH1 PTRH2 PTRHD1 PUF60 PUM1 PUM2 PUM3 PUS1 PUS7 PWP1 PYCARD PYGB PYGO1 QPRT QSER1 R3HCC1 RAB10 RAB11B RAB13 RAB14 RAB18 RAB1A RAB1B RAB21 RAB23 RAB2A RAB3B RAB3GAP1 RAB4B RAB5C RAB7A RABEPK RABL6 RAC1 RAC3 RACK1 RAD21 RAD23B RAD50 RAE1 RAI1 RAI14 RALY RAN RANBP1 RANBP2 RANBP3 RANBP6 RANBP9 RANGAP1 RAP1B RAP1GDS1 RAPH1 RARS1 RARS2 RBBP4 RBBP5 RBBP6 RBBP7 RBM12B RBM14 RBM15 RBM19 RBM22 RBM25 RBM26 RBM27 RBM33 RBM34 RBM4 RBM8A RBMX RBPMS RBX1 RCC1 RCL1 RDH11 RDX RECQL RELA REPIN1 RERE REXO2 RFC1 RFC2 RFC4 RFC5 RHOG RIC1 RIF1 RING1 RIOX2 RMDN1 RMND5B RNASEL RNF20 RNF213 RNF216 RNF40 RNF7 RNPS1 RO60 RPL10 RPL10A RPL11 RPL12 RPL13 RPL13A RPL14 RPL17 RPL18 RPL18A RPL19 RPL21 RPL22 RPL22L1 RPL23 RPL23A RPL24 RPL26 RPL27 RPL27A RPL28 RPL29 RPL3 RPL30 RPL31 RPL34 RPL35 RPL35A RPL36 RPL36A RPL37 RPL38 RPL4 RPL5 RPL6 RPL7 RPL7A RPL8 RPL9 RPLP0 RPLP2 RPN1 RPN2 RPRD2 RPS10 RPS11 RPS12 RPS13 RPS14 RPS15 RPS15A RPS16 RPS17 RPS18 RPS19 RPS2 RPS20 RPS21 RPS23 RPS24 RPS25 RPS26 RPS27A RPS28 RPS3 RPS3A RPS4X RPS4Y1 RPS5 RPS6 RPS6KA3 RPS6KB1 RPS7 RPS8 RPS9 RPSA RRAS2 RRBP1 RRM1 RRP12 RRP1B RRP36 RRP9 RRS1 RSBN1L RSF1 RSL1D1 RSU1 RTCA RTCB RTF2 RTN4 RTRAF RUNX1 RUVBL1 RUVBL2 S100A10 S100A11 S100A13 S100A16 S100A4 S100A6 SACM1L SACS SAE1 SAFB SAFB2 SAMD9 SAMHD1 SAMTOR SAP30BP SAR1A SARNP SARS2 SART1 SAT1 SAT2 SCAF11 SCAF8 SCAI SCD SCFD1 SCP2 SDAD1 SDCBP SDHA SDHB SEC22B SEC63 SELENOH SENP1 SEPTIN11 SEPTIN2 SEPTIN7 SEPTIN9 SERBP1 SERPINB2 SERPINB6 SERPINH1 SET SF1 SF3A1 SF3A2 SF3B1 SF3B2 SF3B3 SF3B6 SFPQ SFSWAP SGF29 SGPL1 SH3BGRL3 SH3BP4 SH3GL1 SHMT2 SHQ1 SIN3A SLC12A2 SLC12A4 SLC1A5 SLC25A11 SLC25A21 SLC25A22 SLC25A24 SLC25A3 SLC25A4 SLC25A5 SLC25A6 SLC2A1 SLC35C1 SLC35E1 SLC38A2 SLC3A2 SLC8A2 SLFN5 SLTM SMAD3 SMAD4 SMARCA1 SMARCA2 SMARCA4 SMARCA5 SMARCC1 SMARCC2 SMC1A SMC2 SMC3 SMC4 SMC5 SMCHD1 SMN1 SMNDC1 SMPD4 SMURF2 SNCB SND1 SNRNP200 SNRNP40 SNRNP70 SNRPA SNRPA1 SNRPB SNRPB2 SNRPC SNRPD1 SNRPD2 SNRPD3 SNRPG SNU13 SNW1 SNX11 SNX2 SNX30 SNX5 SNX6 SOD1 SOD2 SON SOX11 SP100 SP110 SP3 SPAG7 SPATA31G1 SPATS2L SPCS2 SPRYD4 SPTAN1 SPTBN1 SPTLC1 SQOR SQSTM1 SRFBP1 SRI SRP14 SRP54 SRP68 SRP72 SRP9 SRPRA SRPRB SRRM1 SRRM2 SRRT SRSF1 SRSF10 SRSF11 SRSF2 SRSF3 SRSF4 SRSF5 SRSF6 SSB SSBP1 SSR1 SSRP1 ST13 STAG2 STARD9 STAT1 STAT3 STIP1 STK39 STMN1 STOM STOML2 STRAP STRN3 STT3A STX5 SUB1 SUCLA2 SUCLG1 SUCLG2 SUGP2 SUGT1 SULT1A1 SUMO1 SUMO2 SUPT16H SUPV3L1 SURF6 SUZ12 SVIL SWAP70 SYAP1 SYMPK SYNCRIP SYNE2 SYNRG TADA3 TAF1 TAF11 TAF9 TAGLN TAGLN2 TALDO1 TAOK1 TARBP2 TARDBP TARS1 TAX1BP1 TBC1D2 TBC1D24 TBCA TBCB TBL1XR1 TCEA1 TCEAL3 TCF20 TCOF1 TCP1 TDP1 TECR TFG TFIP11 TFRC TGM2 THG1L THNSL1 THOC1 THOC2 THOC5 THOC7 THRAP3 THUMPD1 THYN1 TIA1 TIGAR TIMM44 TJP2 TKT TLE4 TLN1 TM9SF4 TMA7 TMED10 TMED9 TMEM109 TMEM120A TMEM245 TMEM256 TMEM43 TMLHE TMOD3 TMPO TMSB10 TNPO1 TNRC18 TOMM70 TOP1 TOP2B TOX4 TP53BP1 TPI1 TPM2 TPM3 TPM4 TPP2 TPR TPT1 TPX2 TRA2A TRAP1 TRAPPC14 TRERF1 TRIM25 TRIM28 TRIM33 TRIM38 TRIM59 TRIO TRIR TRMT10C TRMT6 TRPA1 TRPM4 TSFM TSG101 TSHZ3 TSN TSNAX TSPYL1 TSR1 TST TTC1 TUBB TUBB3 TUBB4B TUBB6 TUFM TWF1 TWF2 TXLNA TXN TXN2 TXNDC17 TXNDC5 TXNL1 TXNL4A TXNRD1 TXNRD2 U2AF1 U2AF2 U2SURP UACA UAP1 UBA1 UBA2 UBA3 UBA6 UBE2A UBE2E2 UBE2E3 UBE2F UBE2H UBE2I UBE2K UBE2L3 UBE2N UBE2V1 UBE4B UBLCP1 UBN1 UBN2 UBR4 UBTF UBXN7 UCHL1 UCHL5 UCKL1 UFL1 UFM1 UGDH UGP2 UHRF2 UMPS UNC45A UPF1 UPF2 UQCRB UQCRC1 UROS USO1 USP10 USP15 USP34 USP48 USP5 USP7 UTP3 UTRN UTY VAC14 VAMP3 VAPA VAPB VARS1 VASP VAT1 VBP1 VCL VCP VDAC1 VDAC2 VDAC3 VIM VPS18 VPS26A VPS29 VPS35 VPS35L VPS4A VPS4B VPS53 VTA1 VWA8 WAC WAPL WARS1 WASHC4 WBP11 WDR1 WDR26 WDR36 WDR43 WDR5 WDR70 WDR75 WDR82 WFS1 WIPI2 WRN XPNPEP1 XPO1 XPO5 XPOT XRCC1 XRCC5 XRCC6 XRN2 YAP1 YARS1 YARS2 YBX1 YEATS2 YEATS4 YIF1A YJU2 YLPM1 YTHDC1 YWHAB YWHAE YWHAG YWHAH YWHAQ YWHAZ YY1 ZBTB33 ZC3H11A ZC3H14 ZC3H18 ZC3HC1 ZCCHC9 ZDHHC7 ZFAND5 ZFAND6 ZFR ZMIZ1 ZMIZ2 ZMPSTE24 ZMYM3 ZMYM4 ZNF148 ZNF20 ZNF207 ZNF226 ZNF292 ZNF318 ZNF469 ZNF473 ZNF512 ZNF512B ZNF577 ZNF608 ZNF638 ZNF652 ZNF680 ZNF717 ZNF850 ZNHIT1 ZRANB2 ZSCAN18 ZYX ZZZ3

Column: msystems.00510-23-s0007.xlsx-Table_S1A-Unnamed_2
Caption: msystems.00510-23-s0008.xlsxAcetylated peptides and proteins detected in our acetylome and whole-cell proteome analysis  Click here for additional data file
Genes (1511): A2M A2ML1 AARS1 AATF ABCC1 ABCD3 ABI1 ABLIM3 ABT1 ACADVL ACIN1 ACLY ACO1 ACSL3 ACSL4 ACTA2 ACTBL2 ACTL6A ACTN1 ACTN2 ACTN4 ACTR1A ACTR2 ACTR3 ADAR ADD1 ADH5 ADNP AFF1 AFF4 AGRN AHCTF1 AHCY AHNAK AK1 AKAP8 AKAP8L AKR1B1 AKR1B10 AKR1C2 ALB ALDH18A1 ALDH3A1 ALDOA ALOX12B ALYREF AMY1A ANGPT1 ANKHD1 ANKLE2 ANKRD17 ANKRD28 ANXA1 ANXA2 ANXA5 ANXA6 AP2A1 AP2A2 AP2B1 AP2M1 AP3B1 AP3D1 AP3M1 APC APMAP APOA1 APOB APOBEC3B APOBEC3C APOBEC3F APOL2 APRT AQR ARCN1 ARF3 ARF4 ARF6 ARG1 ARGLU1 ARHGAP1 ARHGEF2 ARHGEF7 ARID2 ARID5B ARL1 ARL6IP4 ARL6IP6 ARL8B ARPC1A ARPC1B ARPC2 ARPC3 ARPC4 ASPH ASPRV1 ATAD3A ATIC ATL3 ATN1 ATP2A2 ATP2B4 ATP5F1A ATP5F1B ATP5F1C ATP5PO ATP6AP1 ATP6V1A ATXN2L AURKAIP1 AXL AZGP1 BAG2 BAG6 BCAR1 BCAR3 BCLAF1 BICRA BLMH BLVRB BMPR2 BMS1 BOP1 BPIFA1 BPIFB1 BPIFB2 BRIX1 BUB3 BUD31 BYSL BZW1 C11orf98 C1QBP C1orf35 C3 C4A CAD CALD1 CALM3 CALML3 CALML5 CALR CALU CAMK2D CAMSAP1 CAND1 CANX CAP1 CAPG CAPN1 CAPN2 CAPNS1 CAPRIN1 CAPZA1 CAPZA2 CAPZB CASP14 CAT CAV1 CAVIN1 CAVIN3 CBFB CBLL1 CBR1 CBR3 CBX1 CBX3 CBX5 CCAR2 CCDC12 CCDC180 CCDC6 CCN1 CCN2 CCNT1 CCT2 CCT3 CCT4 CCT5 CCT6A CCT7 CCT8 CD109 CD44 CDC40 CDC5L CDK11B CDK2 CDK9 CDSN CEBPZ CENPV CEP170 CEP170B CES1 CFL1 CHD1 CHD3 CHERP CHMP2A CHMP4B CHTOP CHUK CIRBP CIZ1 CKAP4 CLDN11 CLIC1 CLIC4 CLIP2 CLTA CLTC CLU CNN2 CNOT1 CNOT11 CNOT12 CNOT2 CNOT3 CNOT6L CNOT7 CNOT9 CNP COL12A1 COL15A1 COL16A1 COL18A1 COL1A1 COL1A2 COL3A1 COL4A1 COL4A2 COL5A1 COL6A1 COL6A2 COL6A3 COLGALT1 COPA COPB1 COPB2 COPG1 CORO1C CORO2B COTL1 COX4I1 CPA4 CPNE3 CPSF1 CPSF2 CPSF3 CPSF4 CPSF6 CPSF7 CRIM1 CRNKL1 CRTAP CRYBG1 CS CSDE1 CSE1L CSNK2A1 CSNK2A2 CSNK2B CSPG4 CSRP1 CSTA CSTB CSTF1 CSTF2 CSTF2T CSTF3 CTBP2 CTCF CTNNA1 CTNNB1 CTNND1 CTSA CTSD CTSG CTTN CUL4A CWC15 CWC22 CYB5R3 CYFIP1 DAB2IP DAP3 DARS1 DBN1 DBR1 DCAF13 DCD DDB1 DDOST DDR2 DDX1 DDX10 DDX17 DDX18 DDX20 DDX21 DDX24 DDX27 DDX39A DDX39B DDX3X DDX3Y DDX41 DDX47 DDX5 DDX50 DDX54 DDX56 DDX6 DECR1 DES DHCR7 DHX15 DHX30 DHX35 DHX38 DHX9 DIDO1 DKC1 DLC1 DLG5 DMBT1 DNAJA1 DNAJA2 DNAJA3 DNAJB6 DNAJC10 DNAJC13 DNM1 DNTTIP2 DOCK6 DOCK7 DPM1 DPYSL2 DPYSL3 DSC1 DSC3 DSG1 DSP DST DSTN DUSP11 DYNC1H1 DYNLL1 EAF1 EBNA1BP2 ECHS1 ECM1 EDC4 EED EEF1A1 EEF1D EEF1G EEF2 EFEMP2 EFHD2 EFTUD2 EGFR EHD1 EHD2 EHD4 EHMT1 EHMT2 EIF2AK2 EIF2S1 EIF3A EIF3B EIF3C EIF3D EIF3E EIF3F EIF3G EIF3H EIF3I EIF3K EIF3L EIF3M EIF4A1 EIF4A3 EIF4B EIF4E EIF4E2 EIF4G1 EIF4G2 EIF4G3 EIF5A EIF6 ELAVL1 ELL ELL2 EMD EMG1 EMILIN1 ENO1 EPB41L2 EPHA2 EPRS1 EPS15L1 ERH ERLIN2 ERP44 ESYT1 ETF1 ETFB ETHE1 EVPL EXOSC2 EXOSC4 F2 F5 FABP5 FAM120A FAM120B FARP1 FARSB FASN FAT1 FAU FBL FBLN2 FBXW11 FCF1 FGF2 FGL2 FH FHL2 FIP1L1 FKBP10 FLG FLG2 FLII FLNA FLNB FLNC FLOT1 FLOT2 FMR1 FN1 FNDC3B FRMD6 FSCN1 FTH1 FTL FTSJ3 FUBP3 FUS FXR1 FXR2 FYTTD1 G3BP1 G3BP2 G6PD GALNT2 GANAB GAPDH GAR1 GARS1 GART GATAD2A GATAD2B GCN1 GEMIN4 GFPT1 GGCT GGH GIGYF2 GIT2 GJA1 GLB1 GLYR1 GM2A GNA11 GNAI2 GNB2 GNL2 GNL3 GOLGA3 GPATCH4 GPC1 GPC6 GPI GPNMB GPX1 GPX8 GRB2 GREM1 GRN GRWD1 GSDMA GSN GSPT1 GSTM3 GSTP1 GTF2I GTPBP4 H1-0 H1-10 H1-2 H1-3 H1-4 H1-5 H2AC20 H2AC6 H2AX H2AZ2 H2BC18 H2BC26 H3-3A H4C1 HACD3 HADHA HADHB HAL HBA1 HBB HCFC1 HDAC1 HDAC2 HDLBP HEATR1 HELZ2 HERC2 HLA-C HMG20A HNRNPA0 HNRNPA1 HNRNPA2B1 HNRNPA3 HNRNPAB HNRNPC HNRNPD HNRNPDL HNRNPF HNRNPH1 HNRNPH2 HNRNPH3 HNRNPK HNRNPL HNRNPM HNRNPR HNRNPU HNRNPUL1 HNRNPUL2 HP HPGD HRG HRNR HSD17B10 HSD17B12 HSD17B4 HSP90AA1 HSP90AB1 HSP90B1 HSPA1B HSPA5 HSPA8 HSPA9 HSPB1 HSPD1 HSPE1 HSPG2 HSPH1 HYOU1 IARS1 ICE1 ICE2 IDE IDH1 IDH2 IFI16 IFIT1 IFIT2 IFIT3 IFITM3 IGF2BP1 IGF2BP2 IGF2BP3 IGFBP5 IGLL5 IL6ST ILF2 ILF3 ILK IMP3 IMP4 IMPDH1 IMPDH2 INA IPO5 IPO7 IPO9 IQGAP1 ISG15 ISY1 ITGB1 ITSN1 ITSN2 IVL JAK1 JCAD JUNB JUP KANK2 KARS1 KAZN KCNQ5 KCTD3 KDELR2 KDELR3 KEAP1 KHDRBS1 KHDRBS3 KHSRP KIF13B KIF14 KIF23 KIF2A KIF2C KIF5B KIRREL1 KLC1 KLF4 KLHL26 KLK10 KLK6 KPNA1 KPNA2 KPNA3 KPNA4 KPNA6 KPNB1 KPRP KRR1 KRT1 KRT35 KRT6B KRT9 LACRT LAMA4 LAMA5 LAMB1 LAMC1 LAMP1 LAS1L LASP1 LCN1 LCN2 LDHA LDHB LEMD2 LGALS1 LGALS3 LGALS3BP LGALS7 LGALS8 LGALS9 LIMA1 LLPH LMAN1 LMNA LMNB1 LMNB2 LMO7 LOX LOXL1 LOXL2 LRP1 LRPPRC LRRC17 LRRC59 LSM14A LTBP1 LTF LUZP1 LYAR LYZ MACF1 MACROH2A1 MAGED1 MAGI2 MAGT1 MAK16 MAML2 MAN1B1 MAP1A MAP1B MAP1LC3B MAP3K5 MAP3K6 MAP4 MAP4K4 MAP7D1 MAPK1 MARK3 MARS1 MAST4 MAT2A MATR3 MBD2 MBD3 MCM3 MCM5 MCM7 MDH2 MDK MFF MGLL MGST1 MICALL2 MKI67 MLF2 MLLT1 MMP14 MOB1B MOCOS MORC3 MOV10 MPHOSPH10 MPHOSPH8 MPO MPRIP MRPL17 MRPL18 MRPL21 MRPL23 MRPL37 MRPL38 MRPL39 MRPL4 MRPL44 MRPL47 MRPS11 MRPS14 MRPS17 MRPS18B MRPS2 MRPS22 MRPS23 MRPS27 MRPS28 MRPS31 MRPS34 MRPS35 MRPS5 MRPS7 MRPS9 MRTO4 MSANTD2 MSN MTA1 MTA2 MTA3 MTCL1 MTCL2 MTHFD1 MTHFD1L MTREX MTSS1 MUC5B MVP MX1 MX2 MXRA8 MYADM MYBBP1A MYH1 MYH10 MYH7 MYH9 MYL1 MYL6 MYLK MYO10 MYO1B MYO1C MYO9B MYOF NAGK NAP1L1 NAT10 NAV1 NAV2 NBR1 NCBP1 NCCRP1 NCKAP1 NCOA4 NCOA5 NCOA6 NDFIP1 NDUFS1 NEK7 NENF NES NEXN NFKB1 NGDN NHERF2 NHP2 NHSL1 NHSL3 NIBAN2 NID2 NIFK NIP7 NIPBL NKRF NLE1 NME2 NOC2L NOC3L NOC4L NOL10 NOL11 NOL6 NOL7 NOL9 NOLC1 NONO NOP10 NOP16 NOP2 NOP53 NOP56 NOP58 NPM1 NQO1 NRM NSA2 NT5C2 NT5E NUCLEOLIN NUDT21 NUMA1 NUP107 NUP133 NUP153 NUP160 NUP205 NUP37 NUP85 NUP93 NUP98 NVL NXF1 OASL OAT OGT OPTN ORC2 OSBPL3 OTUD4 P3H1 P4HA1 P4HA2 P4HB PABPC1 PABPC4 PABPN1 PAFAH1B1 PALLD PALM2AKAP2 PARD3 PARP1 PARP4 PBRM1 PCBP1 PCBP2 PCDH18 PCDHGC3 PCM1 PCMT1 PCOLCE PDCD11 PDCD6 PDCD6IP PDGFRA PDGFRB PDHB PDIA3 PDIA4 PDIA6 PDLIM1 PDLIM4 PDLIM5 PDLIM7 PEAR1 PELP1 PES1 PFKL PFKP PFN1 PFN2 PGAM1 PGAM5 PGD PGK1 PHB2 PHF14 PHF5A PHGDH PHIP PIGR PIP PKM PKP1 PKP4 PLD3 PLEC PLEKHA4 PLOD1 PLOD2 PLOD3 PLRG1 PLS3 PLXNB2 PML PNISR PNN PNPLA6 POF1B POLR2A POLR2B POLR3C POP1 PPFIA1 PPHLN1 PPIA PPIB PPIG PPIL1 PPL PPP1CA PPP1CB PPP1CC PPP1R10 PPP1R12A PPP1R9B PPP2CB PPP2R1A PPP2R2A PPP6C PPP6R1 PRDX1 PRDX2 PRDX3 PRDX4 PRDX6 PRKAR1A PRKAR2A PRKCI PRKDC PRKRA PRMT1 PRP4K PRPF19 PRPF40A PRPF8 PRRC2A PRRC2B PRRC2C PRSS23 PRTN3 PSMA1 PSMA3 PSMA6 PSMB1 PSMB3 PSMB6 PSMC2 PSMC3 PSMC4 PSMC5 PSMC6 PSMD1 PSMD11 PSMD13 PSMD14 PSMD2 PSMD3 PSMD6 PSMD7 PSMD8 PSME3 PTBP1 PTCD3 PTK7 PTN PTPN14 PTPRK PUF60 PUM3 PURA PURB PWP1 PWP2 PYGB QARS1 RAB10 RAB11A RAB11FIP3 RAB13 RAB18 RAB1A RAB1B RAB2A RAB32 RAB34 RAB3B RAB5C RAB6A RAB7A RAC1 RACGAP1 RACK1 RAE1 RAI1 RAI14 RALB RALBP1 RALGAPA1 RALGAPB RALY RAN RANBP1 RANBP2 RANGAP1 RAP1B RARS1 RARS2 RBBP4 RBBP5 RBBP6 RBBP7 RBCK1 RBFOX3 RBM12B RBM14 RBM15 RBM15B RBM17 RBM22 RBM25 RBM26 RBM28 RBM3 RBM34 RBM39 RBM5 RBM6 RBM7 RBM8A RBMS2 RBMX RBMXL1 RCL1 RCN1 RDH11 REPS1 RER1 RHOA RIC8A RIMS2 RIN2 RIOX1 RMI1 RNF213 RNF31 RNF41 RNH1 RNMT RNPS1 RPF1 RPF2 RPL10 RPL10A RPL11 RPL12 RPL13 RPL13A RPL14 RPL15 RPL17 RPL18 RPL18A RPL19 RPL21 RPL22 RPL22L1 RPL23 RPL23A RPL24 RPL26 RPL26L1 RPL27 RPL27A RPL28 RPL29 RPL3 RPL30 RPL31 RPL32 RPL34 RPL35 RPL35A RPL36 RPL36A RPL36AL RPL37 RPL37A RPL38 RPL39 RPL4 RPL5 RPL6 RPL7 RPL7A RPL7L1 RPL8 RPL9 RPLP0 RPLP1 RPLP2 RPN1 RPN2 RPS10 RPS11 RPS12 RPS13 RPS14 RPS15 RPS15A RPS16 RPS17 RPS18 RPS19 RPS2 RPS20 RPS21 RPS23 RPS24 RPS25 RPS26 RPS27 RPS27A RPS27L RPS28 RPS29 RPS3 RPS3A RPS4X RPS4Y1 RPS5 RPS6 RPS7 RPS8 RPS9 RPSA RRAS2 RRBP1 RRM1 RRP1 RRP12 RRP15 RRP7A RRP9 RRS1 RSL1D1 RSL24D1 RTCB RTF1 RTN4 RTRAF RUNX2 RUVBL1 RUVBL2 S100A10 S100A11 S100A14 S100A16 S100A7 S100A8 S100A9 SAFB SAFB2 SAMD11 SAMHD1 SAP130 SAP18 SAR1A SBSN SCEL SCP2 SDC4 SDCBP SDHA SDHB SEC13 SEC16A SEC22B SEC23A SEC24A SEC24B SEC61A1 SEPTIN11 SEPTIN2 SEPTIN9 SERBP1 SERPINA12 SERPINB12 SERPINB3 SERPINE1 SERPINH1 SF3A1 SF3A2 SF3A3 SF3B1 SF3B2 SF3B3 SF3B4 SF3B6 SFN SFPQ SFRP1 SH3BGRL3 SH3BP2 SH3BP4 SH3PXD2A SH3PXD2B SHARPIN SHB SHKBP1 SHMT2 SHROOM2 SIN3A SIN3B SIPA1L1 SIRT2 SLC12A4 SLC1A5 SLC25A1 SLC25A10 SLC25A11 SLC25A13 SLC25A24 SLC25A3 SLC25A5 SLC25A6 SLC30A7 SLFN5 SLTM SLU7 SMARCA4 SMARCA5 SMARCC1 SMARCD1 SMARCD2 SMARCE1 SMCHD1 SMN1 SMTN SMU1 SMURF2 SND1 SNRNP200 SNRNP40 SNRPA SNRPA1 SNRPB SNRPB2 SNRPD1 SNRPD2 SNRPD3 SNRPE SNRPG SNTB2 SNU13 SNW1 SNX17 SNX3 SNX9 SON SORBS3 SP100 SP110 SPARC SPATS2L SPTAN1 SPTBN1 SQOR SQSTM1 SRCAP SREK1 SRPK1 SRPK2 SRPRB SRRM1 SRRM2 SRRT SRSF1 SRSF10 SRSF11 SRSF2 SRSF3 SRSF5 SRSF6 SRSF7 SRSF9 SSRP1 STAT1 STAU1 STAU2 STOM STRAP STT3A SUB1 SUDS3 SUFU SUGP2 SUN1 SUN2 SUPT16H SURF4 SUZ12 SYF2 SYMPK SYNCRIP SYNE1 SYNE3 SYNM SYNPO TACC2 TAF15 TAF4 TAF5 TAF6 TAF9 TAGLN TAGLN2 TALDO1 TARDBP TASOR TAX1BP1 TBL1XR1 TBL3 TCERG1 TCF20 TCIRG1 TCOF1 TCP1 TECR TFRC TGFBI TGFBR2 TGM1 TGM2 TGM3 THBS1 THOC1 THOC2 THOC3 THOC5 THOC6 THOC7 THRAP3 THSD4 THY1 TIMP3 TJP1 TJP2 TKT TLN1 TM7SF2 TMED10 TMEM201 TMEM214 TMEM263 TMEM33 TMEM43 TMPO TNC TNPO1 TNRC18 TNS1 TNS2 TNS3 TOP1 TOR1AIP1 TOR4A TPI1 TPM2 TPM3 TPR TPT1 TRA2A TRA2B TRIM21 TRIM25 TRIM27 TRIM28 TRIO TRIOBP TRIP11 TRIP12 TRPA1 TRPM7 TSC1 TSC2 TSG101 TSLIG3A TSPYL1 TUBA4A TUBB TUBB2A TUBB3 TUBB4B TUBB6 TUFM TUT7 TXN TXNDC5 U2AF2 U2SURP UACA UBA1 UBAP2L UBR5 UBTF UCHL1 UCK2 UCKL1 UGDH UGGT1 UPF1 UQCRC2 USP5 USP7 USP9X UTP11 UTP14A UTP15 UTP18 UTP20 UTP3 UTP4 UTP6 UTRN VASP VAT1 VCL VCP VDAC2 VDAC3 VIM VIRMA VPS18 VPS35 VPS4B VSIG8 VTA1 WARS1 WDR1 WDR12 WDR18 WDR3 WDR33 WDR36 WDR43 WDR46 WDR5 WDR74 WDR75 WDR82 WDR83 WIZ WNT5B WTAP XAB2 XPO1 XRCC6 XRN2 YBX1 YBX3 YLPM1 YTHDC1 YTHDF2 YWHAB YWHAE YWHAG YWHAH YWHAQ YWHAZ ZBTB8A ZC3H13 ZC3H14 ZC3H18 ZC3HAV1 ZCCHC8 ZFP91 ZFR ZG16B ZNF318 ZNF326 ZNF512 ZNF609 ZNF638 ZYX

Column: msystems.00510-23-s0007.xlsx-Table_S1D-Unnamed_2
Caption: msystems.00510-23-s0008.xlsxAcetylated peptides and proteins detected in our acetylome and whole-cell proteome analysis  Click here for additional data file
Genes (151): AATF ACBD5 ADD3 AKAP8 AKR7A2 ALDOC APOD ARG2 ATXN2L C1R C3 C5 C8orf82 CCAR1 CCNT1 CD248 CD2AP CDK2 CDK8 CDK9 CEP170 CEP85 CIZ1 CLU CNOT2 CNOT3 COMT CP CPSF1 CPSF2 CPSF3 CPSF4 CRK DAZAP1 DDT DDX20 DYNC1LI2 EFEMP1 EIF4H ELAVL1 EOGT EP300 ETV6 F2 F5 FAF2 FBLN1 FIP1L1 FNBP1 FOXRED1 FSD1 GEMIN2 GNE GOLGB1 GTF2I GYG1 HDGFL2 HMG20A HOXA5 HP HPX HRG IGFBP6 ITIH2 ITIH3 KIF11 KIF23 KMT2D LSM12 LSM14B MASP1 MCRIP1 MDC1 MED10 MED12 MED13 MED14 MED15 MED17 MED18 MED22 MED27 MED29 MED30 MED4 MED6 MED8 MED9 METTL3 MFAP4 MLLT1 MLLT10 MPC1 MTA3 MYCBP NCOR1 NEDD1 NFAT5 NOL4L NOP53 NUFIP2 NUP205 P2RX4 P4HA1 PCCA PEX13 PIH1D1 PLG PON1 PRP4K PTMA RACGAP1 RAD23A RALBP1 RBM14 REPS1 RNF113A SCOC SEC24C SERPINC1 SGO2 SH3KBP1 SIGMAR1 SIN3A SIRT2 SLC16A3 SLC1A4 SLC35E1 SLC39A10 SMC2 SMN1 SPAG9 STBD1 STK3 STOML2 TCF20 TFG THOC3 TJP1 TJP2 TRABD TSPAN6 UBASH3B UEVLD UPF3B USP24 VTA1 WDR62 YME1L1 ZNF579 ZYX
